Paper: PMC9135711
Gene lists read by software from the paper's tables and supplementary files (Rummagene). Names were converted to human gene symbols, whatever the organism studied; row order is not kept.

Column: 42003_2022_3430_MOESM3_ESM.xlsx-Sheet1-Unnamed_1
Caption: motifs were selected and assembled to identify the linked differential accessibility regions (Supplementary Fig. **1**)  Supplementary Data 1
Genes (589): TRIM69 PRKCD GSTA1 IRF7 ECRG4 BAG3 HHLA2 MEIKIN CBR4 DDX18 PSMB1 MINDY1 CLCN2 CDHR5 RBM4B COG1 LRPAP1 TEX54 RXFP1 SPATS2L MCTS1 UCK2 SYNE1 PPP2R3B HYCC1 CEND1 DPP10 MDN1 ECI2 FAM220A ICOS CDC5L FGFR2 PLAC1 PEA15 NACA YIPF5 C11orf96 TTL CCL26 BLTP2 PSME3 MLLT3 SLC6A12 RBKS ZNF276 PRDX1 ERAP1 AK3 APPL1 ZFP36L1 GDI1 CATSPERH PLA2G1B TZMP1 ATL1 RARG DNER TCF7L2 RTN4IP1 RBSN METRN TMEM186 PTPN14 WDR5B XPOT CWC15 NAA16 GLIS2 LOX PNKD ASB13 SLC2A5 SURF6 MEN1 EBP ERI2 SIRT4 ATE1 AIG1 IGSF9B FABP5 LINC02210-CRHR1 GCNT1 B4GALT7 ATAD3B DPY19L1 KCTD6 DNAJC8 ATP11C ATP13A3 C16orf86 SLC18A1 FH ECHS1 RAPH1 LCK GABRB1 C16orf90 GUCY1B1 TENT4A TULP3 PTK7 SLC25A15 PTP4A1 PIK3R4 SLC6A13 RAB23 POPDC2 EZH1 PCDHGA11 DUSP19 ASPNAT FAM184A TEC SERPINI2 VPS72 SLC8A1 HEATR3 POLG2 PHLDA2 RHOXF2B NKAPD1 USP42 RGMB DTX3 DNASE1L3 GHRH MMP1 GLTP DOCK2 COL3A1 GPATCH11 UBAP1 ZFYVE27 IL17B LRRD1 VWA1 MYEOV NPIPA8 HENMT1 ANGPTL2 STK3 ZNF326 MYLK2 KLHDC1 CD180 SLC18A3 ABHD2 ZBTB11 CASP7 TCTN3 PCBD1 ARMC5 HYLS1 MAPRE1 TNFSF10 CFAP97D1 SLC25A25 C1orf115 SORD FAM170A ARHGAP15 PPL TIMP1 IFI27L2 H2BC9 SATL1 FBXL6 NEDD8 USP31 ZNF518B UBL7 ALOX5 GPC3 C1QC TMUB2 PLEKHM3 NPIPB11 PAOX TMOD3 LCT PRG4 KIF24 ZSWIM2 GPBP1 NEXN FGR CPXM1 ADARB2 BAG2 VWA7 ADPRM TMEM266 WDR13 LMAN1L CCR8 ADAMTSL4 TAS2R13 TRIM72 RNASEH2C DCTN6 COL1A1 SLC41A2 DMGDH CUL9 TUBG2 IRF2 CCDC34 ANTKMT EEF1AKMT3 MRPL21 IQCK HP1BP3 HNRNPA2B1 DNAJA2 ISY1 SIGLEC1 FKBP6 THAP2 SYNRG CMYA5 CEMIP2 CALHM2 NFE2L3 ZBTB17 IGSF9 PIANP DENND4B BTNL3 SLC52A2 WNT16 WAC ACER2 TMEM106A ELF2 INMT TLR7 H3C1 H1-6 MBNL2 IGFBP6 DCTN5 CARHSP1 BTBD16 TSNARE1 MUCL3 ANKRD18B AXDND1 ADORA1 GTF3C6 UNC13B CD9 IDS WNT10A CPE ABLIM2 HOXA7 AP5B1 POLE2 STAT6 ADCK2 ADAM23 HLA-DPA1 ACAD11 SCLY G6PC3 PDCD6 EFHD2 NPIPB7 ARHGEF7 EOLA1 ANTXR1 CHTOP TMEM151B PLK1 SMPDL3A C12orf42 CYP3A43 SLC23A1 STK38 STT3B ANKRD62 UBE2J2 SPATA7 CHAMP1 FAM124B EIF4G3 ANKRD40 THUMPD1 CYP20A1 CD2AP TSPAN2 AVEN CCR9 ZNF474 MSLN LYSMD4 MZT1 RNASE2 EXO5 ARID1A LRRC59 PIGV PKIA ASB3 RASSF9 TMEM123 TBXT DNAJB14 BEND3 C1RL KIF19 COQ7 TTC39B BBS1 MLLT10 SOWAHC SULT1A3 HCK GBP5 SP110 ACOT13 LARGE2 FBXO36 RGS1 COPS8 ARHGEF26 NIPA1 FBXO24 TTI2 MCAM SLC35G1 DNAI7 ZNF783 IGSF22 HDHD2 PCDHB10 FLACC1 FKBP14 TMEM72 HSF5 PRKCA SPATA12 STK31 TUFM DCLRE1A FAR2 CLNS1A CRHR2 FAM222B NUDT1 CRTC2 ZFTRAF1 PDE3A CIITA SERPINC1 H2AC13 NMUR1 RPA2 SLC22A4 CREG2 TTLL10 GNE POU2AF3 RNASE1 XRN1 RAP1A NXT1 DPM3 LIPT1 PPM1E KLHL13 FAM149A TYW1 GIT2 MRLN CADM3 H3C6 TRAPPC11 MORF4L2 IL15 KRABD1 ABCF1 ADAM17 CLDN23 IL6R BAZ1A CCNB3 ABHD17C EMILIN2 UTP18 ATOSB PEBP1 MIER3 MIPEP NAA20 BOD1 LPL LCMT1 SLC13A3 DET1 SLC22A14 LY6K PLEKHA1 METTL22 PAK1IP1 HTATIP2 MARVELD1 RETREG3 TRIM65 TMEM44 UPP2 FAM86B1 PZP CDYL FANCL C1GALT1C1 DUOX2 NPHP3 ATF1 ACKR3 P2RY13 TEAD4 CPNE4 SPTA1 SLFN12L CPHXL TMEM128 PDS5A H4C2 NAA15 TBC1D3G ZKSCAN8 LLPH RNF217 RHAG CST7 CCDC142 CLCN5 AKR1B1 TSPYL4 DEGS1 SPAG6 SMARCD3 PIK3R6 NOC2L CEMP1 TRAF6 ARMC3 S100A9 C4A HLA-DOA CCDC127 ACSL3 NMT2 ACYP2 MRM2 NAGS NDUFC1 TMEM106B KIF27 TLX2 ESCO2 KRT17 PLG LYG2 TAS2R50 GNG13 PHF12 PLAAT4 TNRC6A YPEL3 THRSP KIF22 LAMB3 TRNT1 SPEG SULF2 CD53 ESYT3 PCDHGA6 RAB29 TELO2 NRP1 SLC9A9 CENPS-CORT PRPS2 TOMM7 CLN3 SIPA1 LRRC8D SKA2 LIFR LRRC2 FAM171A1 TDRD9 LMAN1 RHBDD2 CPT1A IGHMBP2 FMR1 GLRX3 ARMCX5 ACBD4 NUGGC HADHB ZNF385D HTR2B HOXA3 ZDHHC4 MAP3K1 NPIPA3 PRSS3 OR2L2 TRIM56 ASAH1 GALE PLAC9 TMEM33 GFPT2 EIF2B5 KHDRBS2 B2M UBTD1 GLT8D1 ITGA5 NR1I2 GKAP1 S100A1 LRRC38 GNB5 B4GAT1 CASP8AP2 TVP23B BABAM2 INSL6 FAT1 TRIM5 WDR70 PHRF1 ALG11 WDR48 MED12L PROB1 MBNL1 TBATA NPIPB13 BUD23 ZNF774 NEDD4L DCDC2B NOP14 ZNF445 RAD51C C3orf62 C6orf136 SPPL3 MAP3K4 NT5DC1 KIF26A SLC6A20 CTDP1 SHC3 GBP4 NEK5 BTBD6 TP53BP2 CPA6 CLOCK RSPH3 PPP6R3 RPAP2 CEP112 MPZ DOCK10 RTL8A MDH1B EIF3CL GCC1 TAF1L NUDT4B ZNF510 WNT6 EHMT2 ERN2 CEP43 SFT2D1 ABCC3
